Paper: PMC12333184
Source: Rummagene, which extracts columns of genes from supplementary tables. Genes are given as human symbols even where the study used another organism, and not in the table's order.

Column: 12865_2025_Article_741.nxml-Table_1-Unnamed_0; 12865_2025_741_MOESM1_ESM.xlsx-Sheet1-Subject
Genes (6): C5, CD1A, C3, C4A, C2, CD1D
